Source: Rummagene, which extracts columns of genes from supplementary tables. Genes are given as human symbols even where the study used another organism, and not in the table's order.

Genes (6): PPP1R3B, PCSK9, LIPC, PLTP, LPL, NUP93
Column: v1.xml-Table_1-Nearest_gene

Genes (8): USP24, CELSR2, HPR, TOMM40, CETP, LIPC, APOB, LPL
Column: v1.xml-Table_2-Nearest_gene

Genes (18): LDLR, ALDH1A2, CPEB4, ABLIM3, MYO18B, UGT2B10, NECTIN2, LIPC, APOE, FREM2, DUSP6, CETP, TOMM40, SOX4, CARD11, VWC2L, HBD, APOC1
Column: hmg_lipids-pleiotropy_and_eqtl_supplementary_tables_1-8_ddag100(8).xlsx-Suppl_table_2_ACCME_Cohort-Unnamed_4

Genes (12): NECTIN2, LPL, LIPC, PCSK9, USP24, COL18A1, APOE, TOMM40, BSND, TMEM61, CETP, APOC1
Column: hmg_lipids-pleiotropy_and_eqtl_supplementary_tables_1-8_ddag100(8).xlsx-Suppl_table_3_AWI-Gen_Cohort-Unnamed_4

Genes (40): MYO16, HACE1, NLRC5, ST8SIA4, ATG4C, RELB, NFIA, NECTIN2, RP1, PSRC1, TANGO6, APOC2, SPOCK1, SAMD14, APOB, ANGPTL3, DOCK7, CNTN4, FST, RNF7, TENM4, SDC1, RCSD1, APOE, TSPAN16, ITGAE, C1orf87, TYW2, CETP, DISC1, ADAMTS16, ANAPC10, LRP1B, TMEM191C, UPP2, APOC4, TOMM40, SMARCA4, APOC1, USP1
Column: hmg_lipids-pleiotropy_and_eqtl_supplementary_tables_1-8_ddag100(8).xlsx-Suppl_Table_4_UGR_Cohort-Unnamed_4

Genes (13): USP1, PCSK9, APOE, APOC1, DOCK7, CETP, NECTIN2, LPL, LDLR, ATG4C, LIPC, TOMM40, ANGPTL3
Column: hmg_lipids-pleiotropy_and_eqtl_supplementary_tables_1-8_ddag100(8).xlsx-Suppl_table_5__Meta-analysis-Unnamed_4

Paper: PMC13641075
